Paper: PMC7214752
Source: Rummagene, which extracts columns of genes from supplementary tables. Genes are given as human symbols even where the study used another organism, and not in the table's order.

Column: fbioe-08-00406.nxml--Abbreviation
Caption: Kit (Roche, Mannheim, Germany) were used. Custom-designed Real-Time PCR plates with 48 different genes (**Table 1**)  Genes included in Real Time PCR Ready Custom Designed Plates analyzed in this studyEGR-1EGR-2EYA1EYA2MKXSCXASIX1SIX2COL1A1COL3A1COL5A1COL6A1COL12A1COL14A1COL15A1ASPNLOXPLOD1, LH1BGNDCNEPHA4FMODFN1LUMPRG4TNCTHBS2THBS4TNMDACANCOL2A1ACTA2,α-SMACOMPDESIBSPFUT4LPLMYOD1MYOGNANOGOct4, Pou5f1PPARGRUNX2SP7, OsterixSOX9TFAP2ATGF-β1TGM2B2MGAPDHHPRT1
Genes (45): ACAN, ASPN, B2M, BGN, COL12A1, COL14A1, COL15A1, COL1A1, COL2A1, COL3A1, COL5A1, COL6A1, COMP, DCN, DES, EGR1, EPHA4, EYA1, EYA2, FMOD, FN1, FUT4, GAPDH, HPRT1, IBSP, LOX, LPL, LUM, MKX, MYOD1, MYOG, NANOG, PPARG, PRG4, RUNX2, SCX, SIX1, SIX2, SOX9, TFAP2A, TGM2, THBS2, THBS4, TNC, TNMD
